Paper: PMC12030317
Gene lists read by software from the paper's tables and supplementary files (Rummagene). Names were converted to human gene symbols, whatever the organism studied; row order is not kept.

Column: pharmaceuticals-18-00553.nxml-Table_1-Gene
Genes (6): IL18, GAPDH, MMP13, CCL2, MMP12, MMP9
